Gene lists read by software from the paper's tables and supplementary files (Rummagene). Names were converted to human gene symbols, whatever the organism studied; row order is not kept.

Genes (160): IGFBP5 IRF3 STAT5A MAPK12 TNF NRAS IRF5 SLC13A3 HBP1 H2AX RELA EHF CKB IL1B CAV1 SRSF1 STAT3 MAPK1 PPARG IGFBP1 NOX4 FANCD2 SREBF1 WNT16 PIM1 ENG PLA2R1 ETS1 ING1 BAP1 MMP13 CPEB1 RASSF1 AKT1 CXCR2 NFKBIA PEBP1 MAP2K2 SMAD1 MCRS1 TOP1 SOD2 MAP2K6 HIPK2 ICAM1 MAP2K7 ING2 NEK4 YPEL3 BRD7 EP300 HEPACAM PDGFB TP63 MORC3 MINK1 HIRA ASF1A ULK3 VENTX WNT5A NUAK1 MCU E2F7 EEF1E1 NDRG1 AR PHB1 IGFBP3 SOX5 CXCL8 SMAD5 CTNNB1 CXCL1 KRAS ARG2 PRKCD ACKR1 CDKN2B PROX1 RBL2 FGFR1 CDKN1A CDKN2A ITPR2 MAPK14 GATA4 RASSF5 ERRFI1 STAT6 SMARCB1 KIR2DL4 HRAS BRAF HLA-G IFI16 CEBPB FOXO1 HMGA1 ERBB2 TGFB1 FOXO4 ABI3 IRF7 ETS2 ATR MAP2K1 KDM6B GADD45G AGT SMURF2 TP53BP1 IL6 TAGLN CHEK2 SPI1 BCL2 ABI3BP PML STAT5B PGR IGFBP7 ITPR1 RB1 SP1 FOXA1 NINJ1 AXL IL1A SMAD3 GDF15 ITGB4 PTGS2 SERPINE1 CDKN1B MAP3K5 PBRM1 HDAC1 JAK2 MMP3 CCND1 RBM38 PIN1 CHEK1 CDKN2AIP CCL2 TP53 E2F1 IFNG RAF1 EWSR1 HSPA9 ITPR3 KAT5 PNPT1 PDPK1 GJA1 MAPKAPK5 FBXO4 STAT1
Column: 13059_2025_3683_MOESM3_ESM.xlsx-Well_characterized_pro-senescen-Gene_symbol

Genes (717): SLC30A7 MROH8 ARHGEF4 HMGCL WRN N4BP2L1 UMPS NUDT5 TRIM31 EIF4G3 SGTA AXIN2 CCDC141 PCCA FREM2 ZFP69B PIRT TBCE OR6M1 ABCC10 KCNG3 CLNK PPP1R3D CALN1 LRRC4B KRT33A NKX2-5 ATF4 NLGN4X LRRCC1 TRMT10A LRWD1 ANKRD12 PIN4 SLC26A6 DAW1 ASPM ATOSB CMKLR1 WASF2 ANKS4B KLHL27 ANKRD1 THUMPD1 USP5 C1S ATP6AP2 ATP13A2 LGALS3 USP22 LRRC23 HSD17B11 FAM171A2 DAO CATSPERD GPR17 CFAP47 KCNA3 CPQ EFNB2 CPT1C BSND RAB19 CEACAM1 SPMIP4 YBX1 GARIN4 CCDC33 SLFN14 PDZD7 PGA3 MRGPRF BRF1 IRF3 STX19 TEPSIN RIPOR1 PRDX4 TMEM170A EPX RGS8 ALCAM RBM41 TFPI SESN2 DYNLT2B SARAF FYB2 SLC5A10 TDRD6 SLC44A5 NME8 TMEM131 XPNPEP2 H3C10 LCN9 RBM14 MANEAL SPINK5 ADH1B SOCS4 FASTKD2 TSPAN1 RBPJL NOP16 PLEKHA2 C19orf81 KCNJ15 USF1 CTCF PAK1 LCMT1 NOM1 MRPL34 LILRA4 ANGPT1 CASP3 ABCC2 ARID3A WNK3 AP4E1 PTPN20 DAP3 SRL A1BG PEX5 HAT1 FGA C1QC TMEM170B RASSF8 KANK4 WDR24 CENATAC CCL27 MS4A10 CRLF3 ZFP14 CWF19L1 COQ2 ATP13A3 PDLIM5 PRKACG CYP2A7 PPP2R5C KCNF1 LSM3 OR51B4 ZFAT MBP CYTH4 ZNF239 ATP6V1F COX7A1 FKBP8 FTH1 POLR1B PYROXD1 WNT5B CADPS FHIP2A TEKT2 PCDHA13 PITRM1 ADGRD1 VSTM5 SELENOS LEMD3 ASPA AK7 TOB1 PSMB3 DNAAF11 PSMB10 TOR2A UBR4 ZNF285 TREML1 KLHDC10 SETD3 GIMAP6 ZNF439 NOX4 GNAI3 POLR2C SRSF6 NEO1 TCAF1 SANBR DUSP16 ZEB2 RRAS2 NADK2 PDZRN4 DLGAP1 SNAP25 HNRNPH3 SLIT1 AVIL ZNF14 ASXL3 ITGAD NAMPT TMEM270 PSMA3 CFAP61 STARD3 MIA3 CIITA ZBTB45 RHOU MAD2L1BP KIRREL2 MMS22L HLA-DQB1 TMC1 CCN6 POLA2 RALGDS ERMARD SDR42E1 POU5F2 CALHM1 NCOA6 ADORA2B ARL3 TM2D1 NPPB IPCEF1 EHD2 KCTD2 GOLGA5 CCR1 ERAP2 SSUH2 FUS MIXL1 STX7 ASB14 PRRG1 CLVS2 PGPEP1 CFDP1 EEIG2 OR4N5 IL12B GPR88 MSLN KRT73 CXorf38 SPATA31D1 OTULINL TUBA4A KRTAP4-3 NIN PHLDB1 GHITM SYNDIG1L RTL3 CSNK1G3 DRC3 PCSK9 SLC35A2 RNF222 SRP68 DCP2 ARHGAP17 ALB EXOSC5 SLC16A1 LGI3 CLOCK TCIRG1 EGLN1 HERPUD1 EFHC2 DNAJC1 LIMK1 MFAP5 DISP2 PTH2 BORCS6 TNP1 TAF9B SLC17A5 NRGN UGCG DPH5 SLC24A4 FFAR3 ZSWIM4 BFSP1 YAE1 AMY2B SP1 SLCO1A2 STAC3 TNFSF8 DDX47 E2F1 SUPT16H STARD10 THAP4 APOH FGG RBM25 HOXA6 ENO4 FXYD4 SLC16A8 VTCN1 GNA11 FOXRED2 B9D1 FNDC10 TMEFF1 ZNF80 AAR2 TRPM3 MIP ASCL4 MYLK4 CHRM2 G6PD OR1S2 JAZF1 GPX7 EPHA6 SLC43A2 SPECC1 CDKN2C HMGCS2 NMD3 ORC4 NUP43 CCDC83 POLR2A ETV3L PDE6G SH3PXD2A CACNA1H SLC5A1 PROZ PLAC9 IRS4 CMTM4 BCL2L10 MUS81 PIK3IP1 PTPRR BCL6B IL36RN ZC3H18 RASA3 RBCK1 TLR1 LYL1 QPCTL C12orf60 RPL23 CX3CL1 PXDN SOCS1 HDAC11 NINJ2 WDR82 RBSN GALNT4 CNOT1 CCDC47 IL1B SKIC3 ZNF311 TMEM139 PGAP6 CELA1 UGGT1 ACR ZDHHC19 GHR LRRC17 CNTD1 PTGDR2 ZNF534 PCDHGA10 KIAA1671 GOSR1 HAVCR2 ZKSCAN5 FMOD COL4A1 ZNF699 NUMBL NAPG VAX2 LMNTD1 H2BC1 EXOSC8 PCDH11X SON FTCD MAP9 LRRC57 FAM47E-STBD1 ICOSLG ZNF572 SP100 CCDC88C TTC27 CXCR5 BORCS7 C1QTNF4 CELA2A SPRING1 ESM1 EIF2AK2 SEL1L3 PTPRM TEX10 DORIP1 CIMIP5 POU3F3 MLF1 CA1 YIPF1 DTNBP1 IL31 TMEM217 LRRC14B DPM3 MS4A15 BTN1A1 CRB1 MIGA1 RASA4 ZNF821 H3-3A BNC1 GIPR ATP6V1C1 REG3G CHD1 JAKMIP3 LYPD2 TRIM39-RPP21 OR10Z1 CCT8 NDUFS8 SERPINC1 P2RY10 HCRTR1 PANK1 HNRNPLL ARHGAP25 SNAPC4 TMEM120B SNX12 MYOC SAR1A SIGLEC8 TEAD2 INSL5 PKD1L3 HAS3 NOC3L PLEKHA7 MRRF PRKAB1 PYGO1 NUP62 BNIP1 KIAA0319 RPS23 NOD2 USP34 PITPNM1 NOL6 TMEM132B PDILT NAIP CDH5 GLI3 FABP7 METTL14 ETFDH ARSK CAVIN3 CCDC68 HOXD3 ZNF420 SRA1 CEMIP2 SPAM1 DOCK7 AFAP1L1 EIF4G1 SLC2A2 ZNF30 KRABD2 GSX2 ZSCAN29 RMND5A SEMA6B SPTSSA FPR3 C8orf44-SGK3 ZDHHC21 ZNF804A HPCA CSE1L CYP7A1 PDE1B TNR CCDC71L SLC9A5 IRX6 RELL2 SMAD6 ZFYVE26 ZNF792 OR10H1 IGDCC3 NDUFS5 ALDH1L2 MAP7D2 GALNT15 RPS28 ZAN CDC42 OR2A7 KCNMB3 FAM117A MCCC1 NUDT15 CCDC106 GNG3 ZNF155 PCDHGA4 TMEM95 PPIP5K2 HAPSTR1 SYNRG MSR1 DDX6 CYP26C1 ISX IDH2 OR1E1 ZBTB2 TMEM255B ANKRD26 LRRC1 GJD4 NAIF1 ADGRE1 TPGS1 CDX2 CD1A OR5M8 ZNF528 BDKRB2 SLC35F1 RXFP2 DCLRE1A OR4D1 CP CGA ARHGAP36 CCDC71 PALS1 H4C1 SLC38A4 USP45 IL4R NAB1 EHF TMEM72 TSPAN11 MUSK DHRS4 BCL2L2-PABPN1 MAL2 BMP8A OR1C1 IQCF5 AP5B1 QRICH2 COX20 PROB1 IPPK SRGAP1 ZNF510 RHBDF2 TXNDC11 CKLF GPR146 RBIS PSTK C1QTNF3 RTP3 CIROZ CHMP6 B3GNT5 CTDP1 CAMK2N1 BMPER ARF6 ZBED6 CRB3 SERPING1 PPIG CXCL10 MYF6 CEP76 SLC26A3 ISCA1 SLC49A3 FBXO24 HTR1B NDUFA8 ARL6IP5 MAP1S FAM151A HNRNPU CHD8 TRMT9B NVL TMPRSS3 GAB1 CDKN2B PARN HLA-C TULP4 LCE3A ELP4 IGSF11 KRTAP19-6 LARP1B ASH2L PCNX1 HYPK TACC1 NRXN1 MORN5 CBR3 RNMT RNFT2 GCNT7 IL15RA FNDC3A SLC38A12 KLHL3 FNBP4 SCGB2A2 SPHK2 GATD1 KCNE5 CSNK2A1 CHST6 LTO1 RPS6KA3 DNAJC4 ELAVL3 ZNF248 APOL1 NEMF SLC2A3 UGP2 HERC1 SLC8A1 ARHGAP9 CA5A NUDT14 OTOS TEK NECAB3 HTR3D MYH8 ATP11C ARHGAP4 DUSP12 MCCC2 KCNC2 P2RY4 PTPN7 WDR89 RASA1 KDELR2 ARMC5 ZBTB20 PTRH2 KDM4D UHRF1 ZNF20 OR2AE1 CSGALNACT2 PPIH HINFP OR7A5 PTPRO CYP2C18 OR5J2 ARHGAP24 ACD USP8 CHRNE ASB13 OR1E2 NLGN4Y REX1BD TTC5 AHRR LRRN4CL CPA5 FGF12 POLG TMEM182
Column: 13059_2025_3683_MOESM5_ESM.xlsx-4_gene_lists-Table_S4_Heritability_enrichments_of_four_gene_sets_across_405_GWAS_datasets

Genes (551): CNPY1 DIS3L DCST1 POP4 C5orf24 H3C15 ABCA5 CHCHD1 GAST MRPL4 SLCO1B1 MSL3 PDCD1LG2 GPR137C RBP4 TTC31 SLC45A3 MRTFB TLR9 DPY30 PCMTD2 C19orf44 ZBTB18 MAGEC3 SHC4 LTAP1 FOXD4L1 RAP1GAP NLE1 SLC22A9 PRKG2 SAMM50 ACAN HNRNPA3 FLVCR1 TRAF3IP3 ASMT ZEB1 MBOAT7 HCN2 CRIP2 THADA TMEM128 MIA2 C8orf74 SUPT20H CABP7 ATP10D ZNF835 SLC60A1 MYH9 ADIPOQ SUSD5 PGM2L1 EFNA3 AK2 RPP21 CAGE1 OR4D11 ZNF33B PTTG1IP RIPPLY1 TRIM59 MACC1 MMP3 DPY19L2 NR2E3 TMEM79 ZNF319 ZFAND6 LELP1 PHETA2 CCDC166 EPB41 NME3 NOX3 SASH3 SUMO4 MS4A1 GPR155 SNX25 MCM9 TMEM131L ANAPC16 PPP1R3E SAMD13 EVI2B OR9Q1 ATP6V1C2 NDUFB5 IFNA6 IL24 OR3A3 ARRDC1 COLQ GABRR2 BCHE SPINK8 SKP1 KPNA6 PCDHA4 BRF2 IL23R LMCD1 BICRAL ERVV-1 CAT SLC5A11 CTDSPL NMUR1 ENDOD1 WASF3 KCNJ16 BCL2L15 ADAM28 CD1D NHLH1 SIRPG UMOD TBPL2 XCR1 SIX2 FBXO22 RAB11FIP2 GPR32 A2ML1 TRIM54 TMPPE GAPT UACA TREH HNRNPA2B1 IZUMO2 CAMP SNN ALPK3 ROR2 CHST12 METTL21A MAPK14 OR6K2 TSSC4 PLEKHO1 LY6G5C MMP21 WRAP53 ZNF726 CERK ERCC6L XK KRT37 SKP2 ARHGAP23 STK32A RNF151 PLEKHM3 OR6S1 R3HDM2 CEBPA ARHGEF25 PGA4 MAP2K5 PTHLH H1-3 PPP1R16B MMP27 ZNF775 BRD9 CR1 GRXCR2 HBG1 TRAPPC6B SLC5A5 CDKN1A DOC2B PHC1 FANCB GPR137B RBM46 EXOSC10 TXNRD1 CYBRD1 LIPJ ZNF691 SARNP QPCT ITGA7 RYK CD244 UBA3 CUL1 LIME1 TAOK2 TP53I13 HRK ZAR1L GNG13 PRAMEF7 NAA11 GPM6A ATP5MC3 PCDHB13 TENT5D PRSS2 LYPD1 DCAF7 GPR82 ZNF576 PPM1H PTPA CYP11B2 STK38 CPA3 ST3GAL3 TMEM209 IFIH1 LECT2 RLIG1 OR11H4 LUC7L MRPL30 GNPTAB VASH2 BBOF1 FAHD2A DNAI3 PLPP1 BTBD7 HCFC2 LY6G6C AZIN1 TMEM273 C21orf91 TYR MRPL2 TTC34 ASB2 RBBP5 EPYC DCAF15 YWHAE RPIA VEGFD C3AR1 STX2 EIF2A ZNF345 SLC24A3 OASL SPEM2 FZD5 ZDHHC15 ARLN KCNJ13 TAF6L CRYBB1 SPANXN4 CLK2 KCNH1 PSME2 GRAMD2A YLPM1 SLC38A6 SMAD4 SF3B5 SACK1C FSHR APOBEC3A KRTDAP METTL16 CD79B ARHGAP42 ABCD4 TBX5 ZNF608 TMEM130 ZP1 ALG12 EPHA3 SYPL2 CELSR1 CRTC3 HCRT MCHR1 PCDHB9 SLC18B1 PDCD2L ANAPC4 USP33 OTOP1 ATRAID CR1L ZNF562 DENND1A WNT10B TAS2R1 ANKHD1 CHST11 CDK10 ABCG5 FAM89A KCNC4 ARL14 GLT8D1 ZDHHC14 DUSP3 HBD HSD3B2 GSTM3 EFCAB5 GALNT9 LGALS4 TAF1A DEFB110 ATP1B3 PRR7 SMCHD1 MACROH2A2 CFAP298 PANX2 TRIM22 LCE1E ADSS2 NUTM2F LYSMD2 PYCR3 EPN2 CXCL8 NPVF EIF4E3 PRRC1 KLHL32 HSD17B6 OR2C3 RBBP6 EBLN2 GCNT3 TRPV5 SOX4 KIF9 ELAVL4 ZNF609 SNX14 ELF1 MGAM TBC1D10A NKX3-1 MYO3B SDE2 KLHDC8B NOAZFP AIP ZNF541 APIP MYEF2 ANKZF1 OR12D2 PHYKPL GH2 NDST2 ICAM4 ENG PRDM10 ARMC2 RUSC1 RUBCNL SYNGR4 FIGNL2 SNX6 TANK ZNF148 TMEM164 NT5C3B DNAJC5G NELFCD KRT7 ELP6 SCYL1 FSTL3 ROS1 MNT OR2T11 CFAP46 LSM1 PPP1CC KIF21B BEND6 IDNK C1orf174 ZNF229 HOATZ GJB4 NPTX2 C9orf152 SORBS3 OBP2B NLGN3 FAM170A ARHGEF33 NEB LPIN3 GIMAP8 AASDH LIAS NPTN TSPAN7 IAPP EBI3 BBS4 FAT4 NECTIN1 MDM2 HDAC2 RGS12 KLHL26 LNX1 INHBC SLC37A1 XRCC6 HTR3C ACCSL PACS2 IL11 JUND YEATS4 ARRDC5 CACNB3 FAM114A2 FRAT1 SQOR CCIN FKTN MARS2 DENND5B CFAP184 E2F6 ADAMTSL3 AMACR KNSTRN LDHAL6B ERBB2 DDX46 TP53 LCN6 ZNF215 PREPL PIP5KL1 CAP1 UAP1 TUBB6 ZNF596 MALT1 IMMP1L ERVFRD-1 ATM MRPS9 TULP1 OR2V1 NR1I3 RGP1 MED24 PPY SCGB1D1 LMLN CFAP53 ST3GAL1 STRN4 TMEM222 EPS15 LSAMP WEE1 CANX RBMS3 CTH CHD5 CLEC4A ZC3H13 RUFY4 CEP97 RNF11 CCNY RGL4 CLDN15 RTN4 NAV3 PEX2 WWC3 H1-1 FZD9 PDP1 FHOD3 CXCL2 SPATA22 BIRC2 KLHL41 SLC2A13 POFUT4 RNASET2 HINT1 OR5M1 OR8B12 ZRANB1 BEND2 SPART MAML3 GDF6 CIMAP1C ATP5F1C BAD RARRES1 FAM228A CPNE8 TMEM80 NOSIP ELP2 SPMIP6 C2orf66 OR10G7 IFNA13 TCEAL9 FRAT2 AGMAT PDCD10 EAPP CBLL1 F2 ANAPC7 CLSTN2 POLR2M CCDC87 GKN2 CD82 SORL1 ITPRIPL2 MYD88 NALF1 DNAAF4 SMPD4 SENP1 CDH23 PTCHD3 ZNF736 MMRN2 NF1 BTNL8 ADCY4 N4BP1 DRC10 CPA4 SMAGP NT5M
Column: 13059_2025_3683_MOESM5_ESM.xlsx-4_gene_lists-Unnamed_1

Genes (86): PIM1 INHBE PIK3R5 DNTT TGFB1 CXCL10 CSF2RB IL15RA IL13RA1 PF4 CSF2 PDGFC IL6ST CRLF2 IL1R2 GRB2 LTB IFNAR1 CXCL13 PTPN1 IL9R CSF2RA TYK2 SOCS1 CSF1 IRF1 IL1B EBI3 IL17RB CD44 TNFRSF12A IL18R1 IL7 STAM2 TNFRSF1B TNFRSF21 OSMR CNTFR ITGB3 PTPN11 CD14 MAP3K8 IFNGR1 STAT1 HAX1 SOCS3 ACVR1B IL4R BAK1 ACVRL1 IL2RA HMOX1 PLA2G2A ITGA4 CD9 CD36 IL1R1 IL3RA STAT2 IRF9 TNF STAT3 IL12RB1 CD38 IL17RA PTPN2 FAS CXCL3 IL6 IL10RB CXCL9 A2M JUN CCR1 TNFRSF1A CXCL11 CXCL1 TLR2 REG1A LEPR IFNGR2 IL2RG CSF3R CCL7 CBL MYD88
Column: 13059_2025_3683_MOESM5_ESM.xlsx-4_gene_lists-Unnamed_2

Genes (1267): CORO1C ENOSF1 NUDT7 ARSF VIPR2 PPRC1 CCDC81 BTRC NTAN1 CTIF PROC NARS1 CYP4Z1 PSAP NELL2 STAB1 CCNL1 ACY3 LINGO4 OTUD3 LY75-CD302 GAGE2D SYNPR DRC7 SST DZANK1 MTHFS OCLN KRTAP5-2 NKTR MRPS12 TRIM49 TBL1X RERE ERAL1 CRH USP27X DRC5 RSPH10B PRUNE2 CHD7 CARD19 GLT1D1 CUL5 C1orf159 CHP1 CFAP52 GMEB1 MRPL23 THAP2 FAM234B NRAP CCR5 CAPRIN2 FAM90A7 GPHRB TBL1XR1 PDGFB ZNF860 ANKRD35 SPDEF BTAF1 PDE3B PLEKHF2 C3orf80 GPRASP3 CCND2 KRT85 TDRD3 PHLDA1 LALBA HOXC5 HSPA4 GCSH PTK6 DDX31 PGBD5 WWC1 LRRC55 ATF7IP2 TBC1D10B TRMT2B OBSCN TGM2 MARVELD1 MPPED2 SLC26A5 RNF145 FOXM1 DNAJB11 UGT1A3 SYNE1 SMIM31 NOP2 SLC25A36 IL6 C17orf100 ADAMTS6 GABRA4 FABP12 DNTT IFNA21 USP46 BOD1L2 SYNE3 FOXF2 LINGO1 KRTAP12-4 C1QTNF2 DAPL1 RAET1G GPR160 RAD52 SMARCD3 C2orf72 ENPP4 CBX7 CCDC198 MRGBP OTOA ALAD SHISA4 VN1R1 MYOM3 VPS35 CHST2 VTA1 OR4C3 SERPINF1 URGCP-MRPS24 ACP6 FERRY3 MXD1 ARMC1 SERPINB12 NLRP4 CASQ1 FHL5 IRS1 POMT2 SREK1 COMT ELMOD1 NTN4 PIGF OR11H1 FAM9C PRSS37 COL6A5 MAN1A2 DEFB103A COLGALT1 PAX7 CNMD LDB1 TTLL4 NSMCE2 MAD2L1 SLFN11 TRIM49D1 SPCS3 ITPR1 BCL7A TRAFD1 DPYSL2 PDE8B EVPLL NBPF15 EYA3 GTF2E2 ZNF286A RB1 CNRIP1 ZDHHC23 KLLN ATP9A ADCY5 SIRT3 GPATCH1 ABCC12 MC4R FOXD4L3 KANSL1L FAM156B DAD1 USP29 MTCL3 KCNG1 NPC1 CRYAB OR52A5 PHF8 CCDC73 SPMAP2L SMIM5 ATP6V1G1 MLLT1 KLHL29 GRIK4 EPSTI1 HOXC9 PPM1K ATXN7L1 LRATD1 MCMBP KLF1 ARAF NAF1 CDH12 HOXC4 MYL11 DYM LRRTM1 OR10AG1 NME9 KIR2DL4 CLDN14 CXorf66 NSMCE3 HDHD5 FAM124B AARS2 ZNF804B RELT PKP4 UGT1A1 SDR39U1 CENPB RASL12 FOXO3 MRPL44 UBXN11 ADGRL2 FAAP24 SLC25A32 NEIL3 VLDLR UBXN8 CCDC7 RASD2 MTM1 NBL1 GTF2H1 TVP23B AFG1L PLA2G15 WDR88 OR1L4 SH3BP5L ANXA4 POLI REST NSFL1C AMY1C LANCL1 RD3L KCNMB2 RBM24 LY75 HLCS DLX1 RAPGEF2 LRRC4 AGO2 TMUB1 PXMP2 NUDCD1 TRIM25 CIB3 SCN1A SCAMP5 FAM20C HAUS5 MRPS14 EPG5 ZNF622 ZNF296 SEMA3A SENP2 ZNF597 MAGEB6 VMA12 RPL10 TUBB8 LRTM1 PLG TRPV4 CHST15 RAB6D MED13 CST5 PELO JPH3 TTLL6 BLTP2 MGAT4C UBAP1 RUNX1T1 KIAA1549 GAGE13 DIS3 CHRAC1 DMXL1 C14orf132 TTC23L EFCAB11 SETBP1 QDPR PSMC3IP SFTPB MYO15A SMIM23 ZC3H12A INTS3 OR52H1 ATP6V0E1 SCN11A TMEM65 ATP13A4 MEF2A UGT2B10 USP9X ADCY3 HEMK1 OR3A2 MRGPRX1 MUC13 TEKT5 FRMPD2 MAGEA2B PEX5L TBC1D26 PLEK MLLT10 PGGHG RSPO4 MKX SLC4A3 ALDH4A1 CSRP2 KCNQ3 RGPD4 EVI5 AAMDC TRIM73 CRYBA1 SHISA9 MED20 MYBL2 MLKL CDK13 SLC26A2 OR13C9 GAGE12H ZKSCAN8 NUB1 TRIM43 GRIN2B LBR PCDH8 UMAD1 BAGE PLA2G1B WDR43 TOGARAM2 TMEFF2 RTL8B SNF8 SLC22A4 KRT28 PCOLCE2 SYNPO2 RFX7 SASS6 CUL9 FGGY NSD1 LYSMD3 CPEB3 NCAPD2 GRAMD2B MIER3 PAFAH1B2 CARD14 TYW2 NUDCD2 SLC35D2 SUGP2 TRIM62 TAF1L G3BP2 SH3KBP1 CEP192 LPL SAMD7 OAS2 CFAP119 NAGK COL6A6 RESF1 TSR3 KIF5B HMG20A PDLIM1 TXLNB STEAP2 BARD1 SSR3 KIR3DL1 SCN3B C11orf52 SPATA31H1 MYC TNFSF18 UNG ACBD4 CDC26 KRTAP5-8 PPP1R13L MAB21L2 ZNF683 BLK FOXP2 CSTL1 SSX3 INIP MTRF1L OR5L1 RAMAC TRIM50 SECISBP2 SPATA31A1 PPP1R13B MAP1LC3B LRRC24 PAQR5 USP17L19 CHIT1 RB1CC1 TRNT1 TEAD1 PCDH10 ANXA13 ERICH6B PNMA2 SLC22A15 FKBPL RSKR UNC5C CHMP4B CMTR2 SAYSD1 DUSP1 LRRC40 CENPN TMEM14C TBATA HEXB CIRBP PPP6R1 APEX1 ANO10 RTN3 MIF TAF13 STX16 OR5D14 NBPF3 ZNF551 ZNF696 TASOR TOR4A KRTAP10-1 SH2D1A SREBF2 SIRT5 CSAG3 ESD ZNF17 CSNK2A3 TMEM247 UQCC6 FCN1 DAZ1 SYNGR2 CDNF ILK CIMIP4 SLC34A3 PRR23B SLC9B1 TMEM121B CNOT9 IFI16 HSF1 VAMP1 ADAM18 PARPBP BCS1L TSPAN2 PTPRU EN1 GOLGA8T BICDL1 PTCH1 PSMD10 BLOC1S3 SPG7 MRPS16 RHEX UNC45A RSBN1L RALYL BTLA FETUB BCAP31 NUDT10 CYP2C8 ADAT3 POLR1F SULF2 PPHLN1 GLUL GALNT3 ABLIM2 PPIB VPS72 KLRC3 EIF3J TYW1B GADD45G SYF2 GLIS1 AGR2 SMIM35 GDPD1 EOLA2 HDIP1 PARS2 FER1L5 CMTM6 TMEM86B B4GALNT2 VASH1 PIK3CG KIF22 ARHGAP40 CLN8 ANKRD34B OTUD6A RCN2 ALOX5AP SLC22A13 RNF38 CFI COX11 ADAM12 SRRM4 THAP5 TAS2R5 CA12 TANC1 MATN3 TAS2R46 RBMXL3 FRRS1 PSMD13 C1QTNF9B NMNAT3 KREMEN2 KCNS1 TUBB4B PABPC1L2B NPM3 TIMM8A SPN TLDC2 ZNF697 TK1 TAS2R19 SLFNL1 CMTR1 TUBA1C FECH CMBL RNASE3 SUN3 RPS17 LIPI UGT1A6 GSPT2 CCNE1 IL17A KMO TAC1 BIVM-ERCC5 AQP6 SLC15A1 PPP2R2A CFAP58 SLC27A3 AGT PLEKHM1 C6orf89 TRPM6 SLC30A10 FBXL7 NTNG2 HRG TAFA5 NAT2 APBA3 LAS1L DYDC1 CDC42BPA PI4KB CUL3 TET3 GOLGA8H PDCD1 HSPG2 SGPL1 KHDC1 GAGE2A KNTC1 OR2Y1 PRMT7 SNX7 ZNF350 KNDC1 CGB5 PEX7 SLC4A5 GPT2 IFIT1B OR6B2 RPL3 RHPN2 GABRB3 DEFB134 VCX3A KLHL12 RFX3 ASXL2 COBL CRIM1 VPS41 NTNG1 TMEM185B RUSC2 ULBP3 SLIT2 NLGN1 LDLRAD1 C9orf85 FBXO11 PHF7 GJA5 DBNDD1 XIRP2 WDR70 MOG IDI2 KPNA5 MEOX2 CEP170B TMEM266 DPM1 MAP2K2 ANKRD7 MAGEB10 IFNL4 CBR4 XPOT ARMH3 UBTFL1 TH PGAM4 CNN3 FAM222A ABCC6 TMEM201 NFATC2 SRY PPP3R1 PPP1R1C PITX2 POU5F1B GRIA1 SLC35F5 SNRPD3 RHBDL3 CCR9 TSPO2 HMSD LLPH HPSE2 XAGE1A PSMB8 CCDC85A CSNK1D SAA2 SLC39A8 NTN3 OR1J1 KLF16 ZNF283 ADAMTS9 CCDC50 BATF FYTTD1 USP17L29 CMYA5 TCL1A CLCA1 GC ASIC2 IFNA16 GOLGA6L7 HEY2 TEC CCL11 NHLH2 KDELR3 ACTA2 LHFPL6 OCM2 GATC KLHL33 MICALL1 TBK1 SLC10A5 FBLN5 KCNH5 OGFR AFF3 ARHGEF37 DIPK2A KRT14 HMCN1 GDPD2 KDM4C GPR139 CEACAM6 SPATS1 ZNF548 DHRS12 TSLP PHKA1 TMEM168 CLRN2 FLRT3 PAPPA LAMC3 SMYD2 NRROS UBTD1 MKRN2 ZBTB35 ZNF267 HYLS1 ALG1L2 TSSK1B SPNS1 BMERB1 PITX3 CLMN CEP250 SLC39A2 NIPBL ARMCX3 GOLGA7 FBP2 C5orf52 MUC4 EXOC5 GOLGA4 BMX KCNN3 ZCWPW2 RNF216 SLC22A5 NEFH FGFR1 GINS1 SMOX KRTAP10-8 BNIP5 BPY2C TLL2 TLCD4-RWDD3 TGFBR1 ATP23 PPP1R42 COX6C HMGXB3 SAMD11 AMY1B GARIN6 AAK1 MAFK DEFB103B AMPD3 PHF12 CELF5 NEK10 KIF13B ZNF488 ZNF717 OR52W1 RNF224 SURF1 ZNF682 PPDPF TDRD10 DYNAP IL16 SNCAIP ZNF677 CAAP1 CDRT15 NIFK ZCCHC14 HACD1 COL19A1 KARS1 LARGE2 SMARCA1 SPNS3 RHOV ATP6V0A2 CDC42EP5 DGKI RPL37 DHRSX NMRK1 EI24 GDF5 SERINC2 CORO1A ZNF615 TULP3 DAB1 SLC12A2 GUCY2F ZNF154 PFN2 PRR5 WBP2 CDH17 EFCAB7 APLP2 TNFRSF1B SCFD1 ZNF827 NTPCR GABRE MEST KCNE4 POTEM MEX3B TRMT61B TF GALNT13 CNDP2 ZNF365 MTDH OXT UQCC2 IRF4 KIAA0586 FOLH1 GAGE12I YDJC DOCK2 GDAP1L1 SLAMF6 CDH13 NR4A2 DPP9 SENP5 CPN1 MPPED1 CNTNAP4 YBX3 DUSP8 SULT1A4 NDUFA13 NETO2 SLU7 POU2AF1 TPST1 ERN1 OGDH FSCB ANKRD17 PNCK TOB2 RHOT1 GAGE6 RMI1 MYL10 PRSS3 RAP2A ANKRD28 WDFY3 EPRS1 PXYLP1 GPR65 VPS36 CASP7 CT45A2 SH2D4B MBLAC2 WDR72 C6orf163 NPY5R AGPAT3 EIF3C DEFB128 DBF4B TMEM184C ZNF780B LARS2 TRIM55 PAK5 TMEM263 OTUD6B PCDH7 MTUS1 EFCAB13 CSDE1 UGT8 A2M FAM111B LSM6 HCRTR2 ZNF557 NPR1 THYN1 ZER1 GSTT2B OAS1 ASIC1 BOP1 AMN DUS4L SH2B3 SLC45A4 OPRPN ARRDC4 ASPH SGCE JMJD1C APOBEC3H SAXO4 AMOTL2 LRRC10B SEC61A1 MGAT5B RASSF10 BARHL2 KPNA3 ST7L COX4I1 FAM229A FUNDC2 ASTE1 ARMC8 SYT11 VARS2 JADE3 KLHL4 SNX29 ZC2HC1B IPO8 CCT8L2 ERGIC1 TBC1D30 TCEAL1 LINGO2 RPL26L1 GTPBP8 SERPINB4 ZXDA C3orf38 IGFL2 DDX17 MELTF SLC35H1 SMARCA4 CAPN2 TMEM248 ADH5 ZNF431 GMCL1 ARHGAP29 GSTT2 NUPR2 SLC43A3 PARM1 ISL2 CTSL RAB4A BMP2K PKD1L1 LAMA5 MUC21 VAMP5 RAP1GAP2 ASAH2 CCDC191 CAV2 LOXHD1 OLFM4 FAM9A BRIP1 PLBD2 RANBP17 PIGZ VPS13D MZT2A INPP5D INSC PNPLA4 THAP6 MOB1A SNX2 RMP64 RHBDD1 C1orf210 NCK2 HOXC10 HSPH1 PSORS1C1 SLC25A30 ING2 AKR1B15 FUT9 CCNB3 CALCR AKR1C4 SAG RBM5 UBE2T SFRP1 H2BW1 SUN5 ZBTB22 MICU1 THBS4 CCDC59 JUN TIMP1 TCTN2 PPP1R37 TAS2R42 ATP10B AJAP1 SMC1A NIPAL4 FADS1 DCT MTMR2 ATG4A IL22RA1 NKAPL SIGLEC5 WIZ TBC1D3H MARK2 PDPK1 TST COL8A1 TMEM31 CHAC1 MICOS10-NBL1 NXF2B ERGIC3 GZF1 CDRT15L2 RRS1 ANO2 BEND7 PLEKHH1 YIPF5 CTNNAL1 TERF2IP MYCT1 OR4F5 COL4A4 OR10J1 MAGEA2 LMO2 PRKCD WDR86 MICU3 NR5A2 EBF2 NES FAM194C TXNDC12 RPL32 VN1R2 DCLK3 GTF2H5 C8orf82 GPR149 GREP1 SKI POFUT3 RPP25 TRIM74 SORBS1 BLNK FITM2 ANGPTL5 EGF PLEKHA8 HMGA2 FMO4 COX4I2 ANO3 CINP SOX1 ERP29 NUDCD3 GBP4 CEACAM3 RSPH10B2 IL13RA2 LRIF1 NEURL3 NBR1 ZBTB6 ABHD12 COL9A2 MSH6 SNRNP40 GBX2 TAB3 PATE4 ZNF79 ILRUN CLINT1 ATE1 PGK2 RHBDF1 ARL14EPL EXOC2 LRCOL1 RIT2 UBE2E2 MISO1 PAIP2B RPL19 GLP1R TNFAIP1 LGALS8 TOMM6 TAS2R14 ARL17B TEX101 PDGFRA SCRT1 ARHGAP5 ATXN2 H2BC12 ZNF800 SPATA46 COL15A1 RNF212 MTFR1 TSPAN3 RNASE10 MINDY4 VDR MAP3K14 KIAA1614 LONRF1 NFKBIL1 USP17L4 SSTR4 OR10T2 DNAJB9 LPIN2 ZSWIM9 KTN1 FLYWCH1 PSG4 PTF1A ATP6V1G3 CXXC5 TTC17 CD226 ZNF536 SH2D7 TTLL1 ANKRD50 CRY1 CCK AKAP9 TELO2 RNF34 UPP1 NNMT CDCA7 IFITM3 KLHL36 C8B ST18 SLC25A43 OSTN HUS1B GREB1L GCH1 MGARP PCED1B NPC1L1 TAS2R20 ARHGAP10 WNT9A RNF144A CD74 TUBB2B PLPPR1 ITPA UIMC1 POTEE S100A11 GJC2 SGSH FCGR3B USP6 MED21 CFAP74 POLR2F YES1 ZNF232 ZNF813 FAM133B AMPH MESP2 WNT16 GFI1B GALNT8 NXPE2 TGFBR3 COPB2 FAM186A CSTF2 SCRN1 ERBB4 PLSCR5 RABEP2 GUCY1A2 DEPDC7 MME PIK3C2B TCEAL3 CTSE AFF4 HRH4 VPS35L CALM3 OTOL1 PNKD
Column: 13059_2025_3683_MOESM5_ESM.xlsx-4_gene_lists-Unnamed_3

Paper: PMC12326738
